Gene lists read by software from the paper's tables and supplementary files (Rummagene). Names were converted to human gene symbols, whatever the organism studied; row order is not kept.

Genes (1858): SSRP1, NRIP3, DEFA1B, KIN, EXOSC4, GSPT1, PRDX1, ATP5F1C, UTRN, TOP1, NDUFA13, RPL10A, HSP90AA1, RAVER1, MYCBP2, RPS7, RPL7L1, SLC25A6, SF3B3, NUDT21, U2AF1, RAD50, GGCT, S100A16, HOMER2, RTCA, DDX3X, ISG20L2, HRNR, RPL26, KTN1, PSMC6, PRDX3, PRMT5, UNK, CDK2, ARF4, A2M, RTCB, EPB41L5, ALDH3A2, HNRNPC, MKRN2, PABPN1, SUPT5H, PURB, MRPS16, PES1, RSBN1, TMOD3, SLC25A13, TSG101, EBNA1BP2, RING1, ALDOA, PARK7, ARRB2, OLA1, RPL36AL, DDB1, CDKN2AIP, SUGP2, RPL7, NOC2L, MAP3K20, DDX6, PRPF19, P4HB, DIDO1, PRDX5, DEK, CNP, UPF3B, CST6, HP, KPNA7, TMUB1, NVL, ACTR1A, IFRD1, CHERP, PSMC3, GBF1, RPS3, R3HDM1, RPL22, CDC5L, NUDC, SERPINB8, KRT9, RPS29, DMAP1, RFC5, POLR2C, AIRIM, MYH10, NOP58, KRT17, HSPB1, PWP2, IMMT, SUPT4H1, PINX1, DPYSL2, FLII, NCKAP1, DHCR7, RPL13, LUC7L3, DCAF1, MSI2, RIOX2, RPL23A, ADGB, RAI14, RNH1, LGI4, TOP3B, HSD17B4, ATAD3A, HNRNPAB, MRPL54, RANBP9, SNX13, THOC1, HSPA1A, TRPC1, PKM, COPS2, ZFC3H1, SRRM2, CCT6A, ERCC1, UGT2B15, RTF1, GCN1, RRP12, FGB, RBMX, PNP, TRIM28, SNRPD2, HLTF, TMA16, PA2G4, VANGL2, CPSF1, MRPS18A, MYO10, RB1CC1, PFN1, ACAD11, CTSB, CTNNA1, SEPTIN2, SLFN11, RCL1, MRTFB, ZC3H4, DHX9, COPB2, AP2S1, LSM12, KRT1, NTPCR, IFT74, ZC3HAV1, CALM1, RPL36A, HNRNPR, DKC1, SFXN1, LIN28B, CNOT9, WDR91, IGSF9, GPS1, SERBP1, MRPS24, MRPS28, MICU1, AQR, PSMA4, HDGFL2, RPL28, PYCR3, PRKDC, LAMP2, ZCCHC8, MRPS33, UTP14A, PDHB, LRRC47, MCM7, CHLSN, ESYT1, CGGBP1, RAB5A, RBBP7, IMPDH2, SNRNP40, CMAS, TGM3, TUBA1A, CSDE1, C4BPA, PSMD11, LTF, DCTN2, TMEM50B, ZC3H18, RPL15, XPO5, TOX4, MYBPC3, TUBB2A, PRRC2A, DSTN, CSNK2A1, USP16, CTSC, ZNF326, MGST3, VWA7, ATAD3B, SF3B4, MCM6, MAST3, GNB1, H4C16, AHSG, MRPS10, SLAIN2, ASCC3, HBS1L, CPSF4, CHD4, YTHDF1, DLAT, TUBB, RTRAF, PRKAR2A, LORICRIN, AKAP13, TPP2, TRIP13, DDX52, ZBTB5, ANKRD17, C1orf35, C3, NUFIP2, APOA2, RPS25, CACYBP, SAFB2, HNRNPK, TRMT10C, VIRMA, CIAO1, RINT1, HBA2, NDUFS2, HPX, GATAD2B, CLU, AKAP8L, APOC3, NUCLEOLIN, KRT75, MYL6, RBBP4, MYEF2, POF1B, SRP68, MAPK3, HSD17B10, IMP4, GTF3C2, AIMP1, HSPH1, SHROOM3, TOLLIP, CEP44, CASP14, MPO, DDX23, DARS1, DNAAF5, PDIA6, PDK3, H2BC10, PCBP2, COL1A2, PRKRA, BUD23, TIA1, GC, GYS1, NCOR1, NEFM, UPF2, SNRNP70, NSUN2, NCOA5, YLPM1, LMNB1, DCTN3, RANBP2, RANGAP1, RBM15, SMARCE1, NUP133, ZFR, RBM14, GIGYF2, SLC16A1, LUC7L, RPL6, TUFM, NOL10, TIMM50, LIMA1, CENPU, NIP7, FLNB, PBRM1, SLC25A5, ATIC, ASS1, CAMK2D, ACACA, SEC61A1, XRN1, NUP93, THNSL1, TFB1M, SPATS2L, RPS16, NSUN4, SNRPF, WDR5, NELFE, ACIN1, CCT6B, BYSL, TARDBP, SLC25A4, TF, BMS1, GID8, ARPC2, MPHOSPH10, CCDC9, IL36G, KNOP1, SRSF6, NOL12, CAPZA2, NOP2, PRPF31, SEC13, ZNF48, SF1, MYH14, SHCBP1, EIF2S2, DDX46, MYO6, SNRPB2, HELZ, SPTAN1, CSTB, GLUD1, HNRNPH3, KHDRBS3, EIF3I, TJP2, DAZAP1, CALML3, MAEA, HABP4, FAM120C, PHKG2, SNRPC, SYT4, TOE1, MKI67, ZC3H7A, SMC2, HNRNPU, GNL3, CHMP4A, SRPRB, HLA-A, RCC2, MACF1, MRPL39, FBL, CEP170, ABCF1, JCHAIN, MYCBP, PELO, NACA, USP39, GTPBP1, SCGB1D1, UTP20, PCBP1, HNRNPA3, MPRIP, HNRNPH2, SRPK1, PAICS, ATP5MK, ZW10, DNAJC7, SART1, EIF3H, DSG1, CCT3, HDAC1, NDUFS5, EIF3M, RPS4X, SF3B1, SUB1, LMF1, TRIM71, SSBP1, CCNK, LSM4, RPS15A, CSNK2A2, CHD1, RUVBL2, LSG1, TOP2A, PSMB3, MCAT, SUPT16H, MRPL1, TNRC6A, CCDC137, SDHA, ATP13A1, GTPBP4, PABPC4, SRSF5, EXOSC10, RNPS1, H2AC12, ATP6V1B2, SON, ZNF593, ALOX12B, AGL, PAIP1, SRSF7, TRAPPC3, PRSS3, WTAP, EIF5B, ITGAV, SLC3A2, BLMH, TBL3, CAT, RARS1, CTSD, GCC2, MRPS15, CLIP1, FGA, SRSF9, POLDIP3, HNRNPA0, AIMP2, CPNE3, RPL39, RPL18, AHCTF1, IQGAP1, PRPF8, GNL1, TAF2, KLK7, FUBP3, PSMD1, ARL1, GBA1, KRT78, PRPF40A, MRPL28, PIP, C14orf180, NUFIP1, SUPT6H, TAF15, CD2BP2, USP9X, RPL27A, DYNLL2, MRPL2, PM20D2, YWHAE, SMNDC1, RRP1B, ACOT9, CDC73, ITIH4, NUP107, SF3A3, ERI1, PPP6C, NISCH, EED, DDOST, PRRC2C, ATP5F1A, AMY1A, TTR, PAF1, KPNA3, GEMIN4, GBE1, MRPS6, PDCD6IP, MRPS34, POLRMT, RPS27A, CSTF2, ELAVL1, LARP1B, RRBP1, DRG1, TMEM33, SLIRP, DIS3, PPP1CB, ELP3, MDK, MOV10, ARGLU1, PSMD14, PIP5K1A, KIF11, NOL7, CPA4, HTATSF1, AGO1, KRT4, KRI1, TAF10, CDC20, NDUFV2, POLR3C, MRPS26, MTA2, ACTN1, RCN2, MTDH, KDM1A, TSPYL1, NCAM2, ETF1, PELP1, CFL1, ANAPC16, SRSF3, CAMSAP3, ESYT2, HNRNPD, ADO, HNRNPM, RECQL, ARMCX3, PPP1R9B, KIF5B, SEC61G, CDC23, CD2, GRIK2, XPOT, KRT16, UBAP2, UBR4, EGR1, MRM1, A1BG, PSMC1, MRPL45, KRTAP10-1, DDX42, CDK1, FLOT1, MTHFD1L, GADD45GIP1, ANP32B, RPL17, DYNC1LI1, AP3M1, GFAP, ZNF598, APOBEC3F, SNU13, NPM1, RPL18A, ANXA5, EIF2AK2, FAU, GZF1, RPUSD3, DNAH8, ADH5, TUBB6, POLR1B, PPP4C, COPS4, S100A14, YES1, DNAJA3, WDR18, IPO5, MRPL19, IGF2BP1, SRSF2, CPSF6, HSPA9, LUM, ARMC8, MAP4, CUL2, SMARCB1, SETD3, TBL2, IPO7, S100A7, VAPB, TMCO1, EIF3G, MRPS7, ARHGAP12, RBM33, RPS9, SMN2, PTBP1, RBM27, DNAJA1, VPS35, HSPA4, ZSCAN18, SF3A1, FXR2, IQGAP2, KHSRP, ARPC4, COL1A1, PSMD3, VDAC1, GAPDH, TRNP1, SNRPG, ARG1, RPS24, RPS13, TPM1, ARPC3, TENM1, GSDMA, DNM1, POLR1A, TARS2, RPS15, PLBD1, DLST, PRPS1, RAB1A, RPL10, TRIP4, SNRPB, CS, PPHLN1, SNRPE, PSMD13, CDC27, HNRNPL, ARF5, PHB2, XAB2, PDIA3, THOC6, DDX18, H2BC26, JUP, LTV1, NHP2, STAU1, CORO1C, LARS1, RBM5, SYNE1, MAP3K4, LLGL1, TXN, MRPL18, KRT32, LARP4B, RBMS1, MCM3, PRSS2, HNRNPH1, TOGARAM2, MRPL48, SERPINB7, STRAP, SHQ1, SCRIB, CLINT1, IGL, KIF1B, DSC3, SPTBN1, DHX57, MRPL24, RPL3, ANAPC4, NSRP1, TSLIG3B, NKTR, ALAD, COPB1, TFG, ATP5MF, RSL1D1, NOC4L, CUL7, PRDX2, RBM7, HELLS, AP1B1, KRT10, H3-3B, TCOF1, ADAR, ACTL6A, GOLGA3, STRN3, APOA1, SNRPA, CNBP, INA, XRCC5, RAB13, MRPL3, GRB2, HNRNPUL1, FARSA, PPIA, RMDN3, DNAJB6, IGF2, AGO2, RPL5, PHGDH, EIF4A3, FEN1, FMNL2, MAGT1, CKAP4, POU4F1, SATB2, DDX19A, PRDX4, NOL11, STT3A, ITIH1, RPL23, ATP5PO, CMSS1, SFPQ, RPL13A, TRIM56, PIKFYVE, FGD6, EXD2, ASCC2, DDX54, SMC3, DDX55, ARHGAP19, MRPL4, RAB11B, LARP7, RBM4, PNO1, RADX, MRPS23, AMOT, GPNMB, PDCD4, MRPL16, EIF3D, C4A, MTHFD1, NIFK, SYTL2, MRPL23, SLC1A5, NUMA1, CDC16, GTPBP2, SF3B2, PUM2, NME1, APOE, ALDH18A1, LCP1, SRCIN1, RPP25L, CAPRIN1, LAS1L, PFKM, MRPL49, TRDN, CDC40, AP3B1, SKIC8, IGFBP3, NAP1L1, CTPS2, TM9SF3, TNPO1, IMP3, RPS14, UTP18, RPN1, ISY1, THOC3, KPNB1, C1QBP, GNL3L, MEPCE, CWF19L1, BAZ1B, ALKBH5, RACK1, CKAP5, ANKHD1, SRSF11, ATP5F1B, RO60, MDN1, WDR77, CSE1L, SRP14, XTBD1, EXOSC6, HDAC2, PRPF4, SPOUT1, SYMPK, PRMT1, TRA2A, ASAH1, KRT13, BIRC6, CCDC25, TNNC1, ATP2A2, SLC25A10, TTC32, SMARCD1, ABT1, DHX36, PHF8, HERC2, POLDIP2, SF3A2, EIF3A, WDR33, RBM28, EIF1AD, DHX8, ENO1, QKI, TMPO, AHNAK, CCAR2, COPE, RBMS2, MYL12A, TFIP11, RBM22, RPL26L1, PRPF38B, XPNPEP3, ANP32A, LSM14A, MEX3A, SERPINB3, PPP1R26, EEFSEC, GALK1, ZC3H13, PLEKHA5, DCTN1, EEF1A1, SEPTIN11, SRPK2, EIF4B, FARSB, MRPL41, NCBP2, MAP7D3, PSMA1, DPM1, MYO3B, DPF2, PSMD2, MYBBP1A, TARBP2, EMD, TPM3, CCT7, NCCRP1, CLIC1, ZC3H15, NOB1, LCN1, GAPDHS, LYAR, PCDHB3, EIF4G3, PEPD, MRPS2, SMARCC2, NRDC, POLR1D, RPL31, NTHL1, XRCC6, RPL8, RPS27, ANXA2, WDR26, EIF2S3, TUT7, LMNA, KRT8, PAXBP1, SRRT, SLC25A19, EIF1AX, HSP90B1, DBR1, PWP1, SAMD4B, DHX29, CAND1, PUM1, DAP3, SYNCRIP, PSMB6, MPG, ERLIN2, CUL9, DNM2, CDK11A, CAPZB, SVIL, MRPL21, OSBPL8, MRPS9, ANKRD28, RBMXL1, SNRPD3, IDH2, PGAM5, SART3, AZGP1, MARS1, MRE11, PSMD7, RMND5A, RPS6, DHX38, USP5, TRAF4, WDR12, PSMA3, SLC25A12, RPP30, EIF2S1, EPRS1, PDHA1, WDR36, H1-0, PSMB1, PSMC2, EFTUD2, SMARCA4, TALDO1, IL37, ZC3H8, EEF1B2, SNRPA1, FOCAD, ANAPC7, LARP4, SBSN, WDR55, PPIB, DMBT1, RPS27L, BCLAF1, DIMT1, EIF4G1, HMGCS1, SAP130, PABPC1, WDR72, CSNK1E, SNX9, DDX47, TMEM43, WDR35, EXOSC8, MRPL20, HECA, YBX3, EXOSC9, LENG8, BMP2, FEM1B, H1-2, DDX31, BCAS2, TCP1, SURF6, VIM, ERH, YWHAQ, STRBP, EIF3K, KPNA2, PPP1CA, CSTF3, RFC3, SDAD1, FUBP1, CTSV, TTC4, CCDC47, EEF1G, ZRANB2, RPL32, CALU, PC, VTN, TNRC6B, GTF3C1, SLC7A5, EIF5A, PPP1R12A, G3BP2, ENPEP, IARS1, HSP90AB1, MARK2, ACO2, SAMM50, HSPA2, CDK4, SNRNP200, EIF3F, ANAPC10, LRPPRC, AGT, EML4, HNRNPF, ANKRD26, NEFL, EIF2D, GRSF1, PSMC4, MRPL13, NIPSNAP2, MRPL17, RFC1, GPHN, PCDH15, C8orf33, PHF5A, IK, ACTR10, KLK13, YWHAZ, MRPS31, APEH, LACRT, TOGARAM1, MED23, RBBP5, PRDX6, SFN, MRPL38, PTRH2, PSMD12, DNAJC9, IGF2BP2, FUS, G3BP1, TDRD3, TUBB4B, SF3B6, SLPI, MAPK15, THOC2, CCDC124, PPP3CB, CCDC18, SLC27A4, RPS21, IWS1, TP53BP1, UQCRC1, NASP, SDR9C7, ECM1, GDI2, MAP4K4, RANBP10, HNRNPUL2, ZCCHC3, ACLY, EIF4G2, RPL24, POLR1G, RPL27, MRPL11, NLGN4Y, SEC11A, RPL30, NME2, NPC2, NUMBL, PCID2, TYK2, ZNF629, TPR, CCAR1, BUB3, COL10A1, RBM47, TRMT6, PPIE, HAUS4, PURA, PSPC1, TP53, KRT85, UBAP2L, PPP2R1A, PHF6, ASPH, EIF3C, TUBG1, TRIR, KRAS, MYO1B, RALYL, FTH1, XRCC1, LIN7C, PSMD8, RIOK2, GSTM2, PGK2, GBA3, RAB39A, RPS26, DSG2, PARP1, S100A9, DCAF13, LGALS3, GTPBP10, PHKA1, MYLK, RPS18, OTUD4, PLS3, MRPL9, HSPA6, EZR, SMC1A, S100A10, G6PD, HSPA8, ARHGEF2, DDX56, DLG3, GLYR1, ALYREF, CTTN, BPIFA1, GTF3C5, RPS8, UQCRC2, FBXW11, PSMD4, FAM120A, CNOT2, POLA1, MRPL57, RBM3, CTPS1, HEXB, MRPS30, SOD1, CFAP20, TECR, AGK, RBM34, LYZ, SMARCC1, AHCY, CST1, ZC3H7B, RPS17, IPO4, SNW1, HAX1, GEMIN2, MRPL55, ANAPC5, MRPL44, KRT5, AP2B1, SEC16A, DYNC1I2, PUF60, RPP40, MARK3, KEAP1, LDHA, CCT8, PKP4, CHCHD3, CNOT1, PPARD, APOH, KRT2, ABCE1, RAB3GAP2, USP10, ARCN1, MCRIP1, GANAB, ANKMY1, RPN2, SSB, UBR5, NUSAP1, NKRF, LMO7, ACTR3, NCBP1, ABCF2, SCAF8, SAFB, TEPSIN, AAMP, MRPL37, HMMR, TUBA4A, CSNK1A1, H1-10, SERPIND1, DDX28, PCNX1, KRT31, SERPINA1, EEF1D, KNTC1, WASHC5, CLASP2, TRA2B, HNRNPDL, NXF1, ALDH2, EEF1A2, NOP9, NES, PTCD3, ACTN4, SERPINA12, GSTP1, RNF213, YBX1, MAP9, DDX50, ZNF768, LGALS7B, ATP6V1A, SRBD1, GRWD1, SELENOH, GMPS, SERPING1, DDX1, VCP, RPL4, SYF2, MRM3, MSI1, VPS26A, MFAP1, STOML2, TGM1, CCNT2, SPC24, MTCH2, ACTR2, HNRNPA2B1, DDX41, LIG3, KPRP, MYH9, KLKB1, TRMT2A, AKAP8, POLR2E, ZCCHC9, SEC61B, DOCK7, EIF3L, FTSJ3, AIFM1, SLX9, API5, CALML5, SRPRA, CAPZA1, COXFA4, KARS1, KRT23, KIFC1, IRS4, EDC4, MRPL22, DDX5, RIOK1, SPTY2D1, CYCS, KRT82, MAP7D1, ERCC2, ANAPC1, PKP1, MRPS27, POLD1, HAL, YPEL5, SCGB2A2, VDAC3, MRPS11, HCFC1, KRT6B, ATP1A1, DHX40, MRPS35, CHCHD1, NDUFS3, PEBP1, DDX39A, ACTA2, COPZ1, COPS3, PTBP2, GNL2, CIRBP, CBX3, MTHFD2, TSLIG3A, DDX20, NCBP3, DHCR24, HADHB, C8B, TRPT1, GPATCH11, ATP10A, SPAG9, VCL, ITIH2, RPS11, NMD3, RNF10, FIP1L1, BAG4, CDK9, RPL19, SSR4, FLG2, PSIP1, TASOR, PSMA5, TJP1, PSMB2, SPRR2B, RPL11, ESS2, RNMT, AMBP, HSPD1, FABP5, NAT10, AKAP1, HSD17B12, USO1, RPLP2, PPIL1, EIF3E, HEXIM1, CTR9, CDC37, CDIPT, RPS5, URB1, NOLC1, PLCB2, HP1BP3, RAN, MT-CO2, PPME1, SET, RPS2, VDAC2, LRRC59, AP2A1, DDX49, MRPS14, DHRS7B, DDX24, ASPRV1, ZG16B, PSMC5, RPS10, HSPA5, RBM39, CDH11, RPLP0, TRAM1, POLR1C, RCN1, PHKB, NOL9, MPZ, AP2M1, MRPL40, POLR2B, ASCC1, PLRG1, USP34, S100A8, MAT2A, SMC4, RPL29, CHTOP, TPI1, EIF4A1, PSMA6, GPBP1, EIF4E, S100A6, MAP7, PIGR, SF3B5, NOP56, SAR1A, EPPK1, FMR1, FRG1, CYC1, TEX10, TUBGCP2, PPM1G, HEATR3, PDCD11, PUM3, NDUFS1, PCMT1, CSNK2B, RBFOX2, RPL21, ALB, CCT5, AP3D1, ARID1A, SPATS2, KRT72, BOP1, LUC7L2, MORF4L2, HELZ2, HUWE1, PNN, ERLIN1, ERAL1, DHX15, FLNA, SMU1, CNOT10, MRPL58, ZC3H11A, CNOT3, MDH2, MACROH2A2, GAR1, MRPL10, PTBP3, MAGI2, KNG1, ARID2, EPB41L3, PRPF3, CFB, PRC1, RPS20, PSMD6, MRPS22, PPIL4, MRPS25, YWHAB, CREBRF, RPP38, SERPINA3, AFG2B, POLR2A, PPIL2, MCM5, APOA4, BANF1, WIZ, LARP1, XPO1, DBN1, RPL14, MRPS12, SPRR1B, CCT4, ARPC5, DYNLL1, SNRPD1, NOP16, PSMB5, RALY, SLC25A3, KIF2A, CPVL, LUZP1, RTN4, THOC5, GNAI3, SMARCD2, PPP1CC, RUVBL1, ELOA, LANCL2, CAP1, TIAL1, HAS1, MAP1B, RBM26, RPL34, HARS1, EXOSC2, SPN, QARS1, TSR1, ATXN2L, IL21, ZNF738, RFC4, YTHDC1, PPP6R3, HERC1, LDHB, NONO, ZNF609, ELOB, RB1, GM2A, NDUFB10, SAP18, PHB1, THRAP3, RPL12, SLC25A11, CAPN1, SMARCA5, GTF3C3, GEMIN5, PYGB, RPL36, COPG1, CCT2, SCGB1D2, FGG, RPLP1, MRPL53, MTPAP, GLG1, KHDRBS1, CPSF3, MRPS17, DENND3, CAPN2, LMNB2, MCM10, CLCNKB, ELP1, MYO1D, TRMT1L, SND1, MTREX, HBB, CPSF7, NAA15, PSMA2, TBL1XR1, TFAM, SSR1, APOD, RRP9, RPS19, ADD1, TPM4, BCL7A, HDLBP, XRN2, USP7, BAG2, BRIX1, RAP1A, CRNKL1, SERPINB12, CAPNS1, COA7, CKMT1B, MRPL14, ZNF622, RBM6, MRPL15, SKP1, PSMA7, NGDN, SLIT2, WDR6, DSC1, RBM8A, SERPINB4, RRS1, PMM1, SRSF4, AFG3L2, FLG, GSN, SKIC3, PGRMC1, DSP, MRPL50, CKB, RPL38, RAMAC, SKIC2, PPP4R3A, SLC4A1AP, LAMP1, SLTM, TPH2, GTF3C4, KCTD12, KRT18, ILF2, H1-5, HACD3, SRSF1, CDSN, CDC42BPA, TERF2, CP, DNAJA2, SPRR3, DBT, EI24, RBM4B, CSTA, RPL35A, PPP1R10, ERC1, GTF2I, EIF6, AFG2A, TAF9, NSUN5, POLR1E, EXOSC5, MRPS5, NEMF, RPS23, EWSR1, MRPL43, SRSF10, ACTB, TRMT112, PTCD1, MYO1C, MRPS21, FBXO45, SERPINF2, PLOD1, WDR3, SLC25A1, RBM25, ABCA12, DDX27, PPP1R7, AVEN, WDR82, MOGS, RPS12, DYNC1H1, MRPL12, GTPBP6, COPA, NUDT16L1, PTGES3, KRT6A, PARP2, EXOSC1, BRWD3, RPL35, ANXA1, EIF3J, RBM42, RPSA, MAGOH, TOMM20, PHKA2, LBR, YTHDC2, PHAX, KPNA1, U2AF2, KRR1, PRR4, PPP2CA, PDAP1, LSM14B, TKT, PMS1, RFC2, ATXN2, TXNL1, CLTC, SS18, NPEPPS, PRRC2B, KRT14, PPP2R2A, PRPF6, RPS28, U2SURP, SGPL1, KLK11, SERPINC1, WDR11, MRPL46, BLM, DHX37, UMPS, DNAH1, YTHDF3, DDX21, CTNNB1, ILF3, HADHA, NCAPH, YWHAG, CASC3, CYFIP1, RPL37A, NOP10, FRYL, ZNF207, ARPC5L, PARS2, APOB, PKP2, APOC1, MSH6, FAM78B, YTHDF2, PEX14, PRPSAP1, A2ML1, CAD, MPHOSPH6, EEF2, KRT77, FASN, GGH, RPS3A, RBM17, DCTN4, DTYMK, CYB5R3, SRP9, APOBEC3B, PAK1IP1, STAU2, KPLCE, EXOSC7, ERCC3, NDUFA10, MATR3, PLEC, CTNND1, MRPS18B, TUBA1C, EXOSC3, HNRNPA1, IGF2BP3, UBA1, HOXB9, EIF3B, S100A11, BSG, DCD, CPSF2, PPP4R2, DDX17, ATL1, RPL7A, EIF4E2, UPF1, CASK, ORM1, FXR1, FLNC, KRT80, ITSN2, TACC3, DHX30
Column: Table_2.XLSX-AFAP_vs_SF_with_t-test-Gene_Name

Genes (1823): TRIP13, RPUSD3, RPL36AL, WDR5, YWHAQ, XRN1, DYNC1H1, PSMD13, SNRNP200, MRPS18B, AHSG, MRPS25, ZC3H7A, IL21, UPF3B, PABPC1, HDLBP, SRPRB, RTCA, APOC1, NDUFV2, FGG, KPLCE, DBT, SYTL2, MRPS7, LARP1B, EIF3G, RPLP0, SAP130, ZC3H7B, NOL11, CHCHD1, HNRNPH1, DSG2, NUFIP1, PAF1, UTP20, EIF2D, HSPA5, POLD1, HTATSF1, TUBB4B, CAPN2, SSB, SMC4, FLG2, KRAS, LARP4B, FARSB, MRPS27, IFT74, TASOR, SERPINA3, MRPL41, CNOT1, AP3D1, CCT7, RPS12, GGCT, NOP58, SSR1, PRDX3, DHX15, BLM, ALOX12B, KEAP1, EXOSC1, NVL, MYO6, PKP4, SPAG9, IL37, PABPN1, HNRNPK, PURB, PRKAR2A, CAPNS1, WDR3, ERI1, GNL3L, IDH2, KPNA3, EXOSC9, KRT31, SEC61A1, ZC3H8, SCGB2A2, XAB2, CMAS, CCT4, EZR, YTHDC2, ARHGEF2, MRPS24, PPP1R9B, SBSN, SNRNP40, TRPC1, APOH, DLAT, DDX24, CEP170, MYLK, PAIP1, LLGL1, NCBP2, PSMD14, PLEC, ETF1, MRPS5, URB1, FEN1, GM2A, RPL10A, MTREX, ASCC2, HECA, NCAPH, PLEKHA5, SNW1, VPS35, CNBP, NPC2, HARS1, HEATR3, SOD1, LRPPRC, NLGN4Y, RBM8A, TUFM, FBXO45, ZNF207, ITIH2, FGA, PRDX5, ATP5F1A, OSBPL8, AZGP1, DAZAP1, CTSB, GNAI3, TARBP2, NDUFS1, GTF3C4, ANAPC4, MRPS9, PDHA1, RNH1, MPHOSPH6, DCTN4, VIRMA, TUBGCP2, MRPS10, SEC16A, SNRPD1, ERLIN1, NUFIP2, TF, AKAP13, ALDH18A1, FLOT1, RPL32, PHGDH, PRRC2A, MYEF2, MRPS26, TSLIG3A, SERPINB8, RPL19, MRPS17, CD2BP2, ERC1, CDIPT, SLIT2, TOE1, POLR1D, NEFL, RPL11, GLYR1, PSMC1, APOB, GIGYF2, RINT1, HBS1L, SAMM50, ASAH1, MYCBP, DNM1, FUBP1, BYSL, IRS4, ENO1, SPTAN1, S100A6, STAU2, ABCF2, SUPT6H, EEFSEC, CTR9, PCMT1, SRPRA, CLTC, VIM, RBM26, DCTN3, MED23, RBM14, POLR2E, SMARCD1, HOXB9, EIF3E, CIRBP, KRT9, LENG8, IWS1, ACTB, PBRM1, PSMD12, WDR82, EEF2, CALML5, CS, APEH, RALYL, GTF3C3, RFC5, TRAF4, LIG3, ARPC5, RPL13A, CAMSAP3, ABT1, CREBRF, CDC73, PARK7, MRPL18, KRT17, APOBEC3B, PGRMC1, MCM10, SRP14, MAPK3, C4A, MRPL40, VCP, NCOA5, YLPM1, PPP1CC, ACACA, PRDX1, RANBP9, FASN, YTHDF3, EFTUD2, SLC25A19, LUC7L, HUWE1, TPI1, BSG, MRPS31, MRPS12, CHD4, DLG3, PPIL2, USO1, LANCL2, SLC16A1, RIOK2, NIPSNAP2, RPL35, MRPL4, KRT16, MRPL16, SLC25A13, MAP3K4, TOP3B, KRT80, TPR, SRBD1, RPL7L1, GSDMA, TUBA1A, DEK, DDX50, SON, RPS2, CTSV, NUDC, PCDH15, ERAL1, RSL1D1, ATP5F1C, MRPL11, NDUFA13, CSNK2A1, TXN, TBL3, TUBB, TRMT1L, A2M, HP1BP3, UBR5, SEC61G, MPO, KHDRBS3, RBM4B, PSMB2, AP3M1, RPS20, RPL35A, RPS15, WDR91, PTCD3, H1-5, ABCA12, POLR1G, GTPBP2, NDUFS2, ZNF609, SET, FLNA, TRA2A, UBR4, TPM4, KRT6A, AKAP8L, AMOT, NUP133, EIF1AD, CHD1, GNL3, EPPK1, DHX37, DKC1, DDX18, SAR1A, EEF1D, TRNP1, ILF2, CBX3, UQCRC2, PPARD, ZNF48, GPHN, TUT7, MRPL20, EIF3L, SND1, SERPIND1, PRMT5, SF3B3, ALB, NCAM2, SKIC2, PPIL1, ITGAV, FGD6, EIF3C, NRIP3, RFC2, RING1, POLR1B, KLK13, ISG20L2, NOLC1, EIF3F, PPP1R26, HNRNPU, MRPL21, TGM3, ADAR, RPL10, COL1A1, ZCCHC8, DDX27, MCM5, RUVBL2, RBM25, SNRPE, EIF5B, PRSS3, PWP1, ARHGAP12, TRMT112, IGFBP3, MDK, HADHA, NAT10, PKP1, YPEL5, MSI1, RRP1B, MRPL54, SLC3A2, RUVBL1, HLA-A, MRPS34, S100A8, TFB1M, MSH6, SCAF8, MRPL49, HBB, TMPO, LUC7L3, P4HB, PDHB, MTHFD1L, NUDT16L1, ANAPC10, XPO5, RFC4, COPS2, RNPS1, DYNLL2, MT-CO2, LBR, NEFM, ZG16B, NOP9, USP10, ATL1, ITSN2, SPC24, HAL, PUM3, AHNAK, NUMA1, RBM6, PPP1CB, PRPF3, FBXW11, TP53, FAM78B, RPL18, MRPS14, RBM7, PHF5A, MRPL3, GATAD2B, HNRNPA1, ESYT2, MAP7D3, EIF3A, WDR35, CLASP2, PRC1, CAND1, CRNKL1, ALDH3A2, MAP7, TRIM71, APOBEC3F, RPS8, SRSF4, SHCBP1, KNTC1, MYH14, GFAP, RTN4, PSPC1, CSNK2B, PSMB5, CCT6A, CIAO1, CSDE1, PHKA1, CMSS1, CAT, IMMT, SFPQ, S100A9, KRT14, MICU1, TRMT6, CYCS, PSMD2, YBX3, HMMR, CAMK2D, COPS3, PPP3CB, DNAJA2, TMA16, TRA2B, PRMT1, FXR2, BIRC6, DARS1, ZNF326, HNRNPC, KRT6B, RPL36A, MRPL58, ANAPC1, EXOSC7, LYAR, HELZ, POLA1, ZFR, DHX57, S100A16, NUP107, OLA1, HNRNPA0, MTCH2, ADD1, FIP1L1, EIF4B, CHTOP, XPNPEP3, TEX10, SHROOM3, DDX52, DDX41, TMUB1, CLINT1, CLU, SLC25A3, WDR11, FARSA, DDX23, CACYBP, CKMT1B, SSR4, FUBP3, LAMP1, PSMD4, RPLP1, KRT75, SERPINA12, QARS1, TBL1XR1, MRPL45, PTBP1, PINX1, NPEPPS, PFN1, APOD, CCT3, CTTN, A2ML1, AGT, RPS29, LSM14B, TSR1, PRSS2, SERPINF2, FBL, ZNF768, PSMC3, CCDC18, BCLAF1, MYCBP2, TBL2, CDC40, ANAPC5, CNOT9, KRT5, LRRC59, SKIC8, TGM1, SAP18, SLC25A10, WASHC5, KIFC1, LDHA, HNRNPL, SF3A3, KDM1A, TIA1, ZC3H18, TFG, SMARCA5, CYC1, SLC25A4, MRPS6, IGF2BP3, KLKB1, PPIB, DPM1, ASCC3, SF3B5, MPZ, USP5, RPS11, THOC6, ATAD3A, NOL10, GALK1, PPP1R12A, SART1, AGO1, HDAC1, ELP3, ARG1, SPTY2D1, GTF2I, TUBA4A, CCDC9, ZNF593, CKAP5, SVIL, USP9X, ARID2, RPS24, NES, SURF6, AP3B1, SRRT, PSMD8, ANP32B, ANP32A, POLR3C, ZBTB5, TRDN, SPRR3, GDI2, NCCRP1, YTHDF2, GPBP1, ATAD3B, HERC1, CDC20, KLK7, PDCD6IP, COL1A2, DHX9, CDK9, MRPL44, NOP2, RBM3, H2BC26, GLG1, MATR3, KRT72, FTH1, MSI2, HBA2, PPP2CA, MRM1, EWSR1, PDIA6, IFRD1, PPP1R10, MPHOSPH10, WDR55, PARP2, LTV1, GTPBP6, TRIM28, EIF3B, PELO, UBA1, NXF1, MAST3, CSE1L, CPNE3, SRSF5, PUF60, ZFC3H1, ERH, RBM47, HEXB, RPL7A, PSMC2, DDX56, ANKRD17, FLII, SERPINB7, TRAPPC3, NTHL1, HNRNPA2B1, NAA15, UQCRC1, VTN, DHRS7B, ZW10, LTF, MRPS21, LACRT, KIF1B, RPS3, RBM42, CCT5, GEMIN4, RBMXL1, PARS2, GEMIN5, PSMD7, LUC7L2, HSPA8, PDK3, TALDO1, PKP2, DNM2, MRPL23, CCAR1, GID8, EPB41L5, HELZ2, DDX17, PSMA6, EML4, PCID2, RPL28, NHP2, NUDT21, NDUFB10, PSMA1, DDX31, TOX4, EXOSC8, EEF1A2, SART3, CAP1, SLPI, ACTR3, SMN2, RPL29, LARP7, POLR1E, MAEA, DHCR7, PLCB2, VDAC1, EIF3H, SRCIN1, MYO1D, SERBP1, USP16, SMC1A, C14orf180, C3, FLG, RPS19, EI24, FRG1, SLC25A11, MAP4, NDUFS5, TARDBP, RPS6, CCT8, PABPC4, MRPL28, VPS26A, HSP90AB1, EIF5A, WDR18, CEP44, MRPL37, DCTN1, RPL17, SPATS2L, RPL7, BRIX1, HNRNPH2, POF1B, ARPC3, HDGFL2, GSTP1, DPYSL2, RPS16, PDCD4, NPM1, RMND5A, CTPS2, GC, TNNC1, MRPL14, EIF4G2, CWF19L1, SLIRP, EXOSC5, KRT2, PPP4R2, SYNCRIP, SAMD4B, MRPL39, RPS4X, PES1, PIP, SLTM, HDAC2, MRPL24, TSG101, YBX1, MYL6, RRBP1, MCM3, VANGL2, POLDIP3, NOB1, DCAF1, SMARCC1, XTBD1, RIOX2, C8orf33, DDX55, ELP1, ZNF629, DDX5, YWHAB, CLCNKB, PPM1G, RBMX, CFL1, COPE, ARGLU1, NSUN5, PAK1IP1, CCDC137, ZSCAN18, BLMH, UTRN, PPIE, PHB2, NOL7, HSPH1, SLAIN2, SRSF6, DMBT1, ATP1A1, EBNA1BP2, EXD2, SCRIB, CDC5L, H1-0, NCKAP1, DDOST, RPS13, TCOF1, SRSF1, SRSF3, MYO3B, MRPL2, MRPS22, PRDX6, ANAPC16, PHF6, DENND3, C1orf35, CLIP1, TENM1, CUL7, RBBP4, MAP3K20, DDX47, RPL27A, R3HDM1, COPB2, YES1, H4C16, SRPK1, RPLP2, ZCCHC9, SUPT5H, EEF1G, PRPF31, DHCR24, C4BPA, IPO7, OTUD4, FABP5, RPL18A, DBN1, ELAVL1, NOL12, ARPC5L, PYGB, PRPF38B, MAT2A, CORO1C, LCP1, CDK4, AIFM1, AP1B1, HNRNPF, PSMA3, PSMD11, ACTR10, GPS1, ARL1, RAVER1, AP2B1, TOGARAM1, THOC2, G3BP2, RFC3, SHQ1, SF1, DDX20, DHX36, APOA2, THRAP3, SKP1, HSP90B1, GTPBP4, MYH9, SFN, SNX13, KNOP1, PSMC4, WIZ, FEM1B, SMARCB1, EXOSC6, SNRPA1, EEF1B2, TERF2, PSMB1, TOP2A, EIF3J, CTNND1, KTN1, TFAM, DHX29, EIF3K, CHLSN, PSMA5, ZC3HAV1, ZCCHC3, AP2S1, PPP1CA, PLBD1, APOA1, SGPL1, KRT18, CNOT10, MRPL13, GRB2, CTPS1, DCD, LMNA, RPL4, HOMER2, EIF6, MRPL57, MOV10, RBMS1, TOGARAM2, LGALS7B, SERPING1, RAB13, CNOT3, NAP1L1, AKAP8, PPHLN1, HSPD1, DDX42, PUM2, LYZ, SDR9C7, CFAP20, MRPL22, CPSF3, RAB3GAP2, ITIH1, FRYL, SRRM2, DYNC1I2, APOE, PUM1, S100A14, ACTL6A, TECR, PRR4, PHAX, CPSF4, MRPL17, MKI67, CUL2, RRP12, NIP7, MCM6, RMDN3, ANKRD26, DBR1, CNP, HAS1, ACO2, SUB1, CFB, CYFIP1, CPSF6, DDB1, ACTN1, ERCC1, RPSA, EIF4G1, MRPS30, HSPA4, DNAJA3, SATB2, KPRP, SLC25A1, U2AF1, EXOSC10, SEC13, TTC32, FXR1, CD2, EIF3D, HNRNPR, KRT13, CTSC, CHCHD3, DHX30, RPL15, MRPS35, ANAPC7, G6PD, ANKMY1, RPS17, GADD45GIP1, MAGI2, MAP1B, CAPN1, AFG2A, GANAB, KIN, APOC3, DNAJA1, MARK2, BRWD3, RPP40, EIF2S3, KIF5B, IGL, THOC5, STRBP, RTF1, CDKN2AIP, CAPZA2, KRT1, IMP3, NUSAP1, MRPL9, PRPSAP1, NEMF, PIP5K1A, KRT77, PGK2, CSNK1E, RRP9, CDC42BPA, TJP1, CCNK, RPS7, PRRC2B, LSM4, RAI14, HNRNPA3, EGR1, IQGAP1, PEX14, PSMD3, RPS14, ILF3, SLC1A5, TPP2, MARK3, WDR26, ATP5PO, TDRD3, HSD17B12, NMD3, DDX21, MRTFB, HNRNPM, LARP4, POLR2C, TJP2, ALDOA, SMC2, CDC23, COPA, AHCTF1, GEMIN2, KLK11, TOMM20, BMS1, HSPA6, TFIP11, RANBP2, SYNE1, ORM1, ACLY, TNRC6B, ISY1, COL10A1, TARS2, SLX9, CKAP4, KNG1, MAGT1, SMU1, SNRPA, UMPS, EPB41L3, STT3A, KCTD12, YTHDC1, RPL36, TNRC6A, TTC4, SDAD1, NOP56, TAF15, PKM, FAM120A, TM9SF3, SF3B4, DRG1, DDX49, RB1CC1, SF3B6, THOC3, MEX3A, NCBP1, NUMBL, HACD3, ESS2, PRRC2C, RSBN1, INA, SAFB, AAMP, SLC25A5, WTAP, VCL, CDK11A, ZNF598, PARP1, SNX9, SRSF9, ASS1, HAX1, TPH2, C8B, KRT85, PC, DTYMK, ACIN1, RNF10, IQGAP2, RPL24, DYNLL1, DSTN, CGGBP1, SRSF2, ARF5, BANF1, ZRANB2, CSNK1A1, DIMT1, DCAF13, TUBA1C, CDC37, FAM120C, KRR1, NOC4L, KPNA1, ASCC1, TCP1, DIS3, UNK, TEPSIN, AGL, SUGP2, ALAD, PEPD, SNRPD3, GTPBP1, DMAP1, ACTR1A, TIAL1, SEPTIN2, ZNF738, SRP9, CP, RCC2, CAD, PSMD6, SRSF11, PSMC6, DSP, HNRNPDL, IMP4, LUM, XRN2, GBA3, PDIA3, DHX40, ALKBH5, PRPS1, PCBP1, CCDC124, SRSF10, TNPO1, TMEM43, CCNT2, NIFK, SSBP1, EXOSC3, XPO1, G3BP1, RBM39, SELENOH, RIOK1, MTPAP, PLRG1, SYMPK, TACC3, YWHAZ, PSMC5, PSMB6, LSM12, RPN2, MRPL55, NGDN, CENPU, MRPL46, TRIR, KHSRP, GCC2, ALYREF, EIF4A3, DNAAF5, LGI4, BAG4, POLR2B, COPB1, SYT4, PPIA, TRAM1, FUS, GNB1, DDX39A, PFKM, TMCO1, LUZP1, ALDH2, CYB5R3, ASPRV1, CCDC47, MRPL15, RBM33, SF3A1, NSUN4, RPS27A, PAXBP1, SKIC3, MRPS28, DDX28, GYS1, SPOUT1, ZC3H13, ATP6V1B2, RNMT, TRIP4, ANXA1, CSNK2A2, SERPINB4, AIRIM, BAG2, KRT23, SDHA, RCN1, SLFN11, PWP2, NOL9, RCL1, DDX46, GRSF1, PGAM5, ATP5F1B, GGH, RANGAP1, USP7, BOP1, ADH5, MRPL43, RPS23, JCHAIN, BPIFA1, KRT4, NCOR1, TTR, MPG, S100A7, GNL1, CPA4, EMD, PPP2R2A, ECM1, ERLIN2, MRPS11, TYK2, ABCF1, RPS9, PSMA4, LSG1, GMPS, POLDIP2, MRPL1, PSIP1, CDC16, ADO, PPP2R1A, LARS1, RPS28, NOP10, ARF4, U2AF2, AKAP1, RPL6, PTRH2, SF3A2, IPO4, UPF2, PRDX2, HSPB1, ABCE1, ARCN1, ARRB2, PRKDC, GTF3C5, MPRIP, PSMB3, HNRNPUL2, DOCK7, IGSF9, MKRN2, XRCC6, SNU13, ARPC2, AP2A1, CCT6B, EIF4E, ERCC3, MRPL12, KRT82, RPS25, SRPK2, DSC3, DNAJC9, NELFE, PEBP1, RALY, CTSD, TUBB6, IGF2BP1, EPRS1, PPP6R3, PDAP1, CSTF3, GRIK2, RPS26, KPNB1, GOLGA3, PHB1, CDK1, CNOT2, API5, TRPT1, RNF213, WDR72, TRMT2A, MYO10, DDX3X, AGO2, CASC3, ATIC, PSMA7, HEXIM1, STRAP, RPS18, RAB11B, LIMA1, NSUN2, FLNB, SUPT4H1, PCDHB3, RAD50, HNRNPD, SNRPD2, THOC1, PTCD1, CPSF7, ANKRD28, KIF11, STOML2, RBM22, CDK2, EIF3M, MRPL53, MTDH, GSPT1, MAP7D1, MRPS16, COPZ1, SNRPC, STAU1, PIKFYVE, NKRF, DCTN2, PHF8, HP, RBM4, CDC27, MRPS18A, SLC7A5, PHKG2, RBBP7, CASP14, NDUFS3, EXOSC4, TRIM56, NCBP3, RPL3, HNRNPUL1, QKI, MRPS33, STRN3, RPL26L1, PNN, FGB, AIMP1, EED, GTPBP10, EIF4G3, ASPH, KRT8, SPTBN1, IPO5, SF3B2, RPL13, SERPINC1, SRSF7, ESYT1, SLC4A1AP, ZC3H4, RPS3A, A1BG, RPL23A, EDC4, THNSL1, SMARCD2, BMP2, NUP93, RBM34, DNAH8, ARID1A, ANKHD1, ACTR2, KRI1, MAP9, NTPCR, RPL14, VAPB, PPP1R7, RPL8, MDH2, CALU, GRWD1, SNRPB2, PTBP3, DIDO1, PPP6C, NACA, SLC27A4, PRPF19, PRPF6, TOLLIP, CPSF1, RBBP5, RRS1, HSD17B4, WDR77, RECQL, PURA, IMPDH2, RAN, NASP, PLS3, RBM27, EIF2S1, SPATS2, DHX38, USP39, RADX, MYO1C, TPM1, AIMP2, POLR1C, EIF4E2, HMGCS1, RPL27, ARMC8, SFXN1, ARHGAP19, LMNB1, TXNL1, NKTR, CCT2, MTHFD1, RBFOX2, RO60, ENPEP, TAF10, COXFA4, SCGB1D2, ANXA5, CAPZA1, FLNC, CKB, TMEM33, RACK1, GTF3C2, SETD3, RBM17, CHERP, ELOA, RPS27, RPP38, GBF1, CST6, DDX54, MRPS15, CPSF2, MORF4L2, MRPL38, ATP2A2, GAPDH, USP34, RPS15A, EIF2AK2, XPOT, COPS4, LORICRIN, MRPS2, WDR12, TP53BP1, DNAH1, NME1, PA2G4, EXOSC2, EIF2S2, DPF2, MGST3, HSPA2, KHDRBS1, DHX8, POLR1A, LMO7, FAU, S100A11, RARS1, TMEM50B, PNO1, LIN7C, DDX1, CALML3, RFC1, ACTN4, FMR1, GPNMB, PTGES3, TKT, MTA2, PPME1, ATP5MF, LAMP2, AP2M1, DYNC1LI1, TUBB2A, GAR1, MRPL50, TMOD3, TSLIG3B, SMNDC1, UBAP2, NRDC, SERPINB3, CTNNB1, SEC61B, H1-2, MRPL48, CSTA, ARMCX3, GBA1, IGF2BP2, LAS1L, RTCB, MRM3, BCAS2, PPP4C, PNP, SPRR1B, DLST, PYCR3, ANXA2, GCN1, PSMD1, PMS1, ARPC4, VDAC3, CTNNA1, HNRNPAB, KARS1, MYBPC3, PELP1, RBM15, CAPZB, MEPCE, SMARCC2, CASK, TAF2, RBM28, CAPRIN1, TUBG1, KRT10, COA7, VWA7, LMF1, RPL5, BUD23, IK, DSC1, NME2, ACAD11, ZC3H15, DSG1, ERCC2, S100A10, LIN28B, SSRP1, COPG1, RPL26, CCAR2, PRDX4, AVEN, WDR33, PSMA2, SF3B1, ZNF622, AMBP, XRCC5, PAICS, HCFC1, RAMAC, MFAP1, SUPT16H, HADHB, ATXN2, SS18, ZC3H11A, RPL12, DNAJB6, GNL2, ITIH4, HRNR, KRT78, EIF3I, MDN1, NSRP1, ADGB, CSTB, UTP14A, CUL9, TIMM50, HPX, KPNA2, KRT32, UTP18, SLC25A6, H1-10, RB1, SERPINB12, C1QBP, JUP, HERC2, TOP1, RPL31, LCN1, SERPINA1, PRPF4, PLOD1, CPVL, YTHDF1, PRPF40A, MRPL19, WDR36, LDHB, AFG3L2, MAPK15, POLRMT, TPM3, APOA4, VDAC2, MACROH2A2, RPP30, NOC2L, RPS21, LRRC47, MRPL10, HELLS, HLTF, ATXN2L, GPATCH11, NDUFA10, HABP4, NOP16, LMNB2, TSPYL1, PHKB, ATP13A1, NISCH, PPIL4, AGK, HSP90AA1, CLIC1, RPL30, LARP1, U2SURP, NONO, FOCAD, SYF2, PDCD11, PIGR, MYH10, PTBP2, DDX6, AFG2B, YWHAG, ATP5MK, SLC25A12, IARS1, HNRNPH3, RPL21, MARS1, SMC3, YWHAE, RBMS2, FTSJ3, NUCLEOLIN, MOGS, ACOT9, XRCC1, RPL34, PPP4R3A, BAZ1B, DNAJC7, RPL23, KIF2A, RBM5, MCM7, RPP25L, SAFB2, IGF2, BUB3, GAPDHS, AQR, RPL37A, SNRNP70, HSD17B10, ELOB, MYBBP1A, RANBP10, GZF1, EIF4A1, GTF3C1, SEC11A, MCRIP1, PM20D2, UBAP2L, WDR6, GBE1, MRE11, MACF1, AHCY, CSTF2, MTHFD2, LGALS3, RCN2, PCBP2, RPS10, PRPF8, RTRAF, MYO1B, MCAT, CDSN, SNRPF, GSN, POLR2A, RPN1, HAUS4, IL36G, SRP68, CHMP4A, RPS5, RPL22, CCDC25, KPNA7, UPF1, SPN, MRPS23, ATP6V1A, DAP3, SMARCA4, RPS27L, SMARCE1, RPL38, SCGB1D1, TRMT10C, PRKRA, PHKA2, HSPA9, MAP4K4, LSM14A
Column: Table_2.XLSX-AFAP_vs_SF_with_t-test-PG_Genes

Paper: PMC11747512 (part 1 of 2)
